Gene lists read by software from the paper's tables and supplementary files (Rummagene). Names were converted to human gene symbols, whatever the organism studied; row order is not kept.

Genes (9): TNF IL3 IL10 IL7 IL6 OSM IL11 IL4 IL13
Column: fimmu-14-1222129.pdf-0-Cytokine

Paper: PMC10355373
